Paper: PMC10208543
Gene lists read by software from the paper's tables and supplementary files (Rummagene). Names were converted to human gene symbols, whatever the organism studied; row order is not kept.

Column: IJN-33-83.nxml--Associated_Gene_s
Caption: Supplement A: Genes associated with cystic kidney diseases[10]GANABPKD1PKD2MUC1UMODCOL4A3COL4A4COL4A5PKHD1EYA1CYS1DYNC2H1IFT140IFT172IFT80WDR34WDR35WDR60IFT88ATF6BATXN3CAPN2EDEM3HSP90AA1HSPA6HYOU1NGLY1PARK2SEC24BSEC24CSEC24DSEC31ASEC31BSEC61A1SEC61A2SEC62TXNDC5UBE4BUGGT1UGGT2WFS1RENCOL4A1INPP5EKIAA0586AHI1ARL13BC5ORF42CC2D2ACEP120CSPP1TCTN2TMEM216MKS1RPGRIP1LFAN1GLIS3CEP164GLIS2INVSIQCB1NEK8NPHP3NPHP4SDCCAG8TTC21BWDR19TMEM67CEP290OFD1PAX2XBP1AVPAVPR2NEK1PMM2ALG8LRP5PRKCSHSEC61BSEC63HNF1BTSC1TSC2VHL
Genes (84): AHI1 ALG8 ARL13B ATF6B ATXN3 AVP AVPR2 CAPN2 CC2D2A CEP120 CEP164 CEP290 COL4A1 COL4A3 COL4A4 COL4A5 CSPP1 CYS1 DYNC2H1 DYNC2I1 DYNC2I2 EDEM3 EYA1 FAN1 GANAB GLIS2 GLIS3 HNF1B HSP90AA1 HSPA6 HYOU1 IFT140 IFT172 IFT80 IFT88 INPP5E INVS IQCB1 KIAA0586 LRP5 MKS1 MUC1 NEK1 NEK8 NGLY1 NPHP3 NPHP4 OFD1 PAX2 PKD1 PKD2 PKHD1 PMM2 PRKCSH PRKN REN RPGRIP1L SDCCAG8 SEC24B SEC24C SEC24D SEC31A SEC31B SEC61A1 SEC61A2 SEC61B SEC62 SEC63 TCTN2 TMEM216 TMEM67 TSC1 TSC2 TTC21B TXNDC5 UBE4B UGGT1 UGGT2 UMOD VHL WDR19 WDR35 WFS1 XBP1
